Gene lists read by software from the paper's tables and supplementary files (Rummagene). Names were converted to human gene symbols, whatever the organism studied; row order is not kept.

Genes (45): ACHE ADIPOQ ANTXR2 ARHGAP36 ARSA BCAN C1QTNF5 CASQ1 CDK15 CLSTN1 COMP CREB3L4 DLD DLL1 DMKN EFNA1 EHMT2 FAM3B GPC3 GSR GSS IDS INSL6 MGAT5 MMP2 MXRA8 NOTCH3 NPDC1 PAM PCDHGC3 PLCD1 PPP1R14A PRKCG PSAP PYCARD RNASE4 SERPINA5 SH2D1A SUMF1 TMEM132C TRAPPC3 VAV3 VNN2 VOPP1 WNT5B
Column: 12967_2023_Article_4026.nxml--Entrez_gene_symbol

Paper: PMC9999548
